Gene lists read by software from the paper's tables and supplementary files (Rummagene). Names were converted to human gene symbols, whatever the organism studied; row order is not kept.

Genes (20): MTOR MYC IGF1R PIK3CA STAT3 CTNNB1 GSK3B ESR1 PTEN MAPK3 JUN EGFR EGF TP53 KRAS CCND1 AKT1 CDH1 ERBB2 NOTCH1
Column: APJCP-25-893.nxml-Table_2-Name

Paper: PMC11152405
